Paper: PMC4321607
Source: Rummagene, which extracts columns of genes from supplementary tables. Genes are given as human symbols even where the study used another organism, and not in the table's order.

Column: ijn-10-893.pdf-1-Formulation
Genes (7): ATP5PF, F2, F3, F5, F7, F8, F9
